Source: Rummagene, which extracts columns of genes from supplementary tables. Genes are given as human symbols even where the study used another organism, and not in the table's order.

Genes (40): ADCY4 CCL28 KLF4 FGF10 EDN1 TAS2R39 NOG F10 ITGA8 MME IGF1 AGTR1 VCAM1 DKK1 KIT ITGA2 CXCL12 ARHGDIB PLCB4 ITGA3 FOS PBX1 ITGB2 BDKRB1 CCR10 HTR2B BDNF ADRA2A F2RL2 ARRB1 S1PR1 PGF MET MMP1 LYN F2R FST RGS4 PTGFR IL12A
Column: ol-14-04-4167.nxml--Node_gene
Caption: degree, betweenness, closeness and subgraph, to be the important nodes in the PPI network (**Table II**)  Degree, betweenness, closeness and subgraph of the top 20 nodes in the protein-protein interaction networkBDKRB1EDN1CXCL12ADCY4F2RCCR10S1PR1CCL28AGTR1ADRA2ATAS2R39RGS4F2RL2PLCB4PTGFRHTR2BARRB1MMP1IGF1FOSKITITGA2METPBX1ITGA8LYNITGA3KLF4ITGB2FGF10VCAM1NOGARHGDIBIL12AF10FSTBDNFMMEDKK1PGF

Paper: PMC5592848
